Paper: PMC7222719
Source: Rummagene, which extracts columns of genes from supplementary tables. Genes are given as human symbols even where the study used another organism, and not in the table's order.

Column: animals-10-00662.nxml--Variables
Genes (5): DMD, TRDN, CPD, OMD, EED
